Paper: PMC11201466
Gene lists read by software from the paper's tables and supplementary files (Rummagene). Names were converted to human gene symbols, whatever the organism studied; row order is not kept.

Column: biomolecules-14-00608.nxml-Table_2-Targets
Genes (32): ABCB1 ABCG2 ATG12 ATG14 ATG5 BCL2 CCNG1 CD274 CITED2 CYLD CYP1B1 EIF5A2 FOS FOXC2 GDPD5 HK2 HMGA1 HMGA2 LDHA LOX MEF2D NLRP3 PIK3CA PPARGC1A PPP1R13L PTBP1 PTEN SSRP1 TBL1XR1 TRIM37 ZEB1 ZFP91
